Paper: PMC7868362
Source: Rummagene, which extracts columns of genes from supplementary tables. Genes are given as human symbols even where the study used another organism, and not in the table's order.

Column: 41431_2020_Article_719.nxml--Gene_NM_number
Genes (6): COL4A3, COL4A5, COQ8B, INF2, MUC1, WT1
